Source: Rummagene, which extracts columns of genes from supplementary tables. Genes are given as human symbols even where the study used another organism, and not in the table's order.

Genes (6): CASP8 FGFR2 LSP1 MAP3K1 RAD51B TOX3
Column: v1.xml-Table_1-Gene

Paper: PMC4684977
